Gene lists read by software from the paper's tables and supplementary files (Rummagene). Names were converted to human gene symbols, whatever the organism studied; row order is not kept.

Genes (250): AKT1 AKT2 AKT3 ARRB2 ATF2 ATF4 BDNF BRAF CACNA1A CACNA1B CACNA1C CACNA1D CACNA1E CACNA1F CACNA1G CACNA1H CACNA1I CACNA1S CACNA2D1 CACNA2D2 CACNA2D3 CACNA2D4 CACNB1 CACNB2 CACNB3 CACNB4 CACNG1 CACNG2 CACNG3 CACNG4 CACNG5 CACNG6 CACNG7 CACNG8 CASP3 CD14 CDC25B CDC42 CHUK CRK CRKL DAXX DDIT3 DUSP1 DUSP10 DUSP16 DUSP2 DUSP3 DUSP4 DUSP5 DUSP6 DUSP7 DUSP8 DUSP9 ECSIT EGF EGFR ELK1 ELK4 FAS FASLG FGF1 FGF10 FGF11 FGF12 FGF13 FGF14 FGF16 FGF17 FGF18 FGF19 FGF2 FGF20 FGF21 FGF22 FGF23 FGF3 FGF4 FGF5 FGF6 FGF7 FGF8 FGF9 FGFR1 FGFR2 FGFR3 FGFR4 FLNA FLNB FLNC FOS GADD45A GADD45B GADD45G GNA12 GNG12 GRB2 HRAS HSPA1A HSPA1B HSPA1L HSPA2 HSPA6 HSPA8 HSPB1 IKBKB IKBKG IL1A IL1B IL1R1 IL1R2 JMJD7-PLA2G4B JUN JUND KRAS LAMTOR3 MAP2K1 MAP2K2 MAP2K3 MAP2K4 MAP2K5 MAP2K6 MAP2K7 MAP3K1 MAP3K11 MAP3K12 MAP3K13 MAP3K14 MAP3K2 MAP3K20 MAP3K3 MAP3K4 MAP3K5 MAP3K6 MAP3K7 MAP3K8 MAP4K1 MAP4K2 MAP4K3 MAP4K4 MAPK1 MAPK10 MAPK11 MAPK12 MAPK13 MAPK14 MAPK3 MAPK7 MAPK8 MAPK8IP1 MAPK8IP2 MAPK8IP3 MAPK9 MAPKAPK2 MAPKAPK3 MAPKAPK5 MAPT MAX MECOM MEF2C MKNK1 MKNK2 MOS MRAS MYC NF1 NFATC1 NFATC3 NFKB1 NFKB2 NGF NLK NR4A1 NRAS NTF3 NTF4 NTRK1 NTRK2 PAK1 PAK2 PDGFA PDGFB PDGFRA PDGFRB PLA2G4A PLA2G4B PLA2G4C PLA2G4D PLA2G4E PLA2G4F PPM1A PPM1B PPP3CA PPP3CB PPP3CC PPP3R1 PPP3R2 PPP5C PRKACA PRKACB PRKACG PRKCA PRKCB PRKCG PTPN5 PTPN7 PTPRR RAC1 RAC2 RAC3 RAF1 RAP1A RAP1B RAPGEF2 RASA1 RASA2 RASGRF1 RASGRF2 RASGRP1 RASGRP2 RASGRP3 RASGRP4 RELA RELB RPS6KA1 RPS6KA2 RPS6KA3 RPS6KA4 RPS6KA5 RPS6KA6 RRAS RRAS2 SOS1 SOS2 SRF STK3 STK4 STMN1 TAB1 TAB2 TGFB1 TGFB2 TGFB3 TGFBR1 TGFBR2 TNF TNFRSF1A TP53 TRAF2 TRAF6
Column: peerj-06-4571-s001.docx-0-Gene_Symbol
Caption: For the information of the “MAPK signaling pathway” in normal and cancer samples, see **Table S1**  The PageRank scores of genes in “MAPK signaling pathway” for normal and cancerWe consolidate the information from Section 1.1–Section 1.2 into one table with four columns, namely: (1) Gene index (1–250) (2) Gene symbol (3) The PageRank score of each gene in this pathway for normal (4) The PageRank score of each gene in this pathway for cancer. (5) The variance of gene expression for each gene across normal samples. (6) The variance of gene expression for each gene across cancer samples  Click here for additional data file

Paper: PMC5896492
